Source: Rummagene, which extracts columns of genes from supplementary tables. Genes are given as human symbols even where the study used another organism, and not in the table's order.

Genes (164): DRG1 SERPINB1 POLR1C TRIP6 NOB1 TUBA1C EIF2S3 GSN ACTR3 RPSA YBX1 DPEP2 SPOUT1 EEF1G MRPS9 UBC EIF2S2 TUFM CNP LSM14B LAMA3 RNPS1 MFHAS1 OASL SMOC1 RPL3 DLST MRPL37 RCC2 NAP1L1 DNAJA2 TUBB SPTLC1 DHX30 LMNA RIOX2 YBX3 STAU2 ATP5F1A EIF4A1 MRM3 MYH11 ALB NAT10 RPL27A RBBP4 RORC PCBP1 MYH9 RRP15 DAZAP1 PSMC6 PRPF19 TUBA4A SIRT6 PAK1IP1 WDR12 RBM39 GNAO1 TBL2 FLOT1 RUVBL2 ANKHD1 RRP1 PDIA3 ASCC1 RUVBL1 SERBP1 NAMPT RBMX CCDC86 AP2M1 NLE1 HNRNPF RRS1 RPS3A GPX4 DDX17 GNL3 PRSS3 KRR1 PARS2 MX2 DDX3X MRPS27 DDX6 ACTR1A HSPA8 ILF2 TMPO DDX5 DARS1 SURF6 BRIX1 VIM TOR4A EIF3E MORC1 CMAS DDX47 BYSL TMOD3 SHMT2 LAMA5 RCN1 IMPDH2 SRSF6 CCN1 PGK1 PHAX DDX39B TUBB4B AP3M1 DNAJA1 LYAR FSCN1 FEN1 RBBP7 RBM34 BZW1 HNRNPK EEF1A1 REXO4 SERPINH1 ATP5F1B HADHB ZC3HAV1 GRWD1 HNRNPU ZNF787 HNRNPH1 HNRNPD PCBP2 TUBG1 PWP1 EBNA1BP2 PA2G4 FAF2 H1-2 TRMT10C STAU1 RSL1D1 RPL4 RCHY1 IMPDH1 TARDBP VTN HTRA1 KIN RNH1 ENO1 ACTA1 POLR1E NUCLEOLIN EIF4A3 TUBAL3 POLDIP3 PKM WDR18 FLOT2 AHCY ACTG1 SQOR U2AF2
Column: 41467_2023_44179_MOESM5_ESM.xlsx-Annotation-MyList
Caption: potential SIRT6-binding partners were finally identified (Fig. 5a, Supplementary Fig. 8a, and Supplementary Data **2**)  Supplementary data 2

Paper: PMC10746710
